Paper: PMC11318683
Source: Rummagene, which extracts columns of genes from supplementary tables. Genes are given as human symbols even where the study used another organism, and not in the table's order.

Column: KONI_13_2388304.nxml-Table_2-Antibody
Genes (6): CD274 TNFRSF9 CD14 CD68 CD33 TNFRSF8
